Gene lists read by software from the paper's tables and supplementary files (Rummagene). Names were converted to human gene symbols, whatever the organism studied; row order is not kept.

Genes (571): A1BG, A2M, ABCG1, ABI3BP, ACAN, ACE, ACLY, ACO1, ACTA1, ACTB, ACTN1, ADAM10, ADAMTS13, ADGRG1, ADH5, ADIPOQ, ADK, AFM, AFP, AGR3, AGRN, AGT, AHCY, AHSG, AKR1A1, AKR1B10, AKR1C2, ALB, ALDH1L1, ALDOA, ALDOB, AMBP, AMY1A, ANGPTL3, ANGPTL6, ANK1, ANPEP, ANXA11, ANXA2, ANXA3, ANXA5, ANXA6, ANXA7, APCS, APMAP, APOA1, APOA2, APOA4, APOA5, APOB, APOC1, APOC2, APOC3, APOC4, APOD, APOE, APOF, APOH, APOL1, APOL2, APOM, APP, APRT, ARF3, ARHGAP17, ARPC5, ASS1, ATIC, ATP1A1, ATP2B2, ATRN, AZGP1, B2M, B4GAT1, BASP1, BCHE, BGN, BHMT, BLVRB, BPIFB1, BROX, BSG, BTN1A1, C1QA, C1QB, C1QC, C1R, C1RL, C1S, C1orf56, C2, C3, C4A, C4B, C4BPA, C4BPB, C5, C6, C7, C8A, C8B, C8G, C9, CA1, CALM3, CAMP, CAP1, CAPNS1, CAPZB, CAVIN2, CBLN1, CCDC73, CCL5, CCT2, CCT4, CCT5, CCT6A, CD14, CD151, CD36, CD44, CD47, CD53, CD59, CD5L, CD63, CD81, CD82, CD9, CDC42, CELSR2, CETP, CFB, CFH, CFHR1, CFI, CFL1, CHIA, CHMP1B, CHMP4B, CKB, CKM, CLEC11A, CLIC1, CLIC4, CLSTN1, CLTC, CLU, CMTM5, CMTM6, CNDP1, CNNM2, CNP, CNTN1, COL15A1, COL18A1, COL1A1, COL1A2, COL3A1, COL6A1, COL6A2, COL6A3, COLEC10, COLEC11, COMP, COMT, CORO1A, CORO1C, CP, CPB2, CPN1, CPN2, CPNE1, CPNE8, CSNK2A1, CSPG4, CTTN, CYFIP2, DBF4B, DBH, DCD, DIP2B, DIP2C, DNAJC5, DNM1L, DPP4, DSG1, DSP, DYNC1H1, ECM1, EEF1A1, EEF2, EHD3, EIF5A, EMILIN1, EMILIN2, ENO1, ENO3, EPB42, EZR, F10, F11R, F12, F13A1, F13B, F2, F5, F8, FASN, FAT4, FBLN1, FCER1G, FCGBP, FCN1, FCN2, FCN3, FERMT3, FGA, FGB, FGG, FLG, FLG2, FLNA, FLOT1, FLOT2, FN1, FOCAD, FTH1, GAPDH, GC, GDI2, GGH, GLRX3, GNA14, GNAI2, GNAS, GNAZ, GNB4, GNG12, GP1BA, GP1BB, GP9, GPLD1, GPM6A, GPM6B, GPX3, GSN, GSTA1, GSTA3, GSTA5, GSTM2, H2AC20, H2BC18, H3-3A, H4C1, HABP2, HAPLN3, HBA1, HBB, HBD, HBG1, HEG1, HEPHL1, HGFAC, HIC2, HLA-A, HLA-B, HLA-C, HMCN1, HP, HPR, HPX, HRG, HSP90AA1, HSP90AB1, HSPA1A, HSPA5, HSPA8, HSPB1, HSPG2, HTRA1, ICAM1, IDH1, IFITM2, IGFALS, IGFBP3, ILK, IQGAP1, IST1, ITGA2B, ITGA6, ITGB1, ITGB3, ITIH1, ITIH2, ITIH3, ITIH4, ITIH5, KLKB1, KNG1, KPLCE, KPNB1, KRT1, KRT10, KRT13, KRT14, KRT16, KRT17, KRT19, KRT2, KRT31, KRT33B, KRT35, KRT36, KRT5, KRT6A, KRT6B, KRT72, KRT75, KRT82, KRT83, KRT85, KRT9, LAMA1, LAMA2, LAMB1, LAMB2, LAMC1, LAMP2, LBP, LCAT, LCP2, LDHA, LDHB, LDLR, LGALS3BP, LPA, LPL, LRG1, LRP1, LSM4, LTBP1, LTF, LUM, LYZ, LZTS1, MAMDC2, MASP1, MASP2, MAT1A, MAT2A, MBL2, MCAM, MEP1A, MFGE8, MMRN1, MSN, MTTP, MUC1, MUC2, MUC5B, MYADM, MYH9, MYL6, MYL9, NALF1, NAP1L1, NEDD4L, NID1, NME1, NOTCH2, NPM1, NR0B1, NUCB1, NUDT10, OGN, OIT3, OLFML3, ORM1, ORM2, P4HB, PACSIN3, PARVB, PCDHGC3, PCMT1, PCYOX1, PDCD6, PDCD6IP, PEBP1, PECAM1, PEPD, PF4V1, PFN1, PGAM4, PGD, PGK1, PGLYRP2, PGM1, PHGDH, PHLDB2, PIGR, PIR, PKM, PLA2G7, PLEC, PLEK, PLG, PLK4, PLOD1, PLP1, PLSCR1, PLTP, PMM2, PODXL, PODXL2, PON1, PON3, POSTN, PPIA, PPP2CB, PPP2R1A, PRDX1, PRDX2, PRDX6, PRG4, PRKAR1A, PROM1, PROS1, PSMB4, PSMC2, PTGFRN, PTPN4, PTPRB, PTPRC, PTPRD, PYGL, PZP, QSOX1, RAB10, RAB11A, RAB15, RAB1B, RAB21, RAB27B, RAB35, RAB5B, RAB7A, RAB8A, RAD54B, RAN, RAP1B, RAP2B, RDX, RELN, RGN, RHAG, RHOA, ROS1, RPLP0, RPS16, RPS6KA3, RSU1, S100A11, S100A8, S100A9, SAA1, SAA4, SDC4, SDCBP, SELENOP, SERPINA1, SERPINA10, SERPINA3, SERPINA4, SERPINA5, SERPINA6, SERPINA7, SERPINC1, SERPIND1, SERPINE2, SERPINF1, SERPINF2, SERPING1, SERPINH1, SFN, SFTPD, SGCE, SH3BGRL3, SHBG, SIGLEC16, SLC16A1, SLC1A4, SLC1A5, SLC2A1, SLC2A3, SLC3A2, SLC44A1, SLC44A2, SLC4A1, SLC7A1, SLC7A5, SNAP23, SNX25, SPTA1, SPTB, SRC, SRGN, SRI, SSC5D, STEAP3, STOM, STXBP2, SVEP1, TAGLN2, TCP1, TF, TFRC, TGFB1, TGFBI, TGFBR3, TGM2, TGM3, THBS1, THBS4, TIMP3, TLN1, TNC, TPI1, TPM4, TSG101, TSKU, TSPAN14, TSPAN33, TSPAN4, TSPAN9, TTN, TTR, TTYH2, TTYH3, TUBA1A, TUBA4A, TUBB, TUBB1, TUBB3, TUBB6, UBA1, UBA52, UBA6, UBAC2, UBR7, UGDH, UGP2, VAPA, VASP, VCAN, VCL, VCP, VGF, VPS37B, VPS37C, VPS4B, VTN, VWF, WDR1, XAB2, XPNPEP2, YES1, YWHAB, YWHAE, YWHAH, YWHAZ
Column: JEV2-10-e12063-s006.xlsx-Table_S2-Unnamed_2; JEV2-10-e12063-s006.xlsx-Table_S2-Unnamed_44
Caption: Tables S1‐S7  Click here for additional data file

Genes (73): ACTB, ADAMTS13, AGRN, AHCY, AKR1C2, AMY1A, APOB, ARF3, C7, CD36, CFL1, CLEC11A, CNTN1, COL15A1, COL1A1, COL3A1, CSPG4, F10, FBLN1, FLOT2, GAPDH, GSN, GSTA5, H2BC18, HAPLN3, HSP90AA1, HSP90AB1, HSPA8, HSPG2, IDH1, ITIH3, LAMB2, LAMC1, LDHA, LPA, LRP1, MCAM, MMRN1, MSN, MYH9, NOTCH2, PDCD6IP, PGK1, PHGDH, PLOD1, PMM2, PROM1, PTGFRN, RAB1B, RAP1B, RPS6KA3, SDCBP, SERPINC1, SERPINF1, SERPINF2, SFN, SGCE, SLC1A4, SLC2A1, THBS1, TLN1, TSG101, TUBA1A, TUBA4A, TUBB, UBA52, UBA6, VGF, VTN, VWF, WDR1, YWHAE, YWHAZ
Column: JEV2-10-e12063-s006.xlsx-Table_S6-Table_S6_Expression_of_MTEX-upregulated_proteins_in_melanoma_tissue
Caption: Tables S1‐S7  Click here for additional data file

Paper: PMC7876545
